Paper: PMC6805654
Gene lists read by software from the paper's tables and supplementary files (Rummagene). Names were converted to human gene symbols, whatever the organism studied; row order is not kept.

Column: 12865_2019_Article_316.nxml--Gene
Caption: Through a review of documents about lupus and related genes [34–48], **1**  The previous studies about core genes in autoimmune diseaseGPB1CD36FCER1GCLEC7AITGB2LILRB4HLA − DRAPSMB9BTKPYCARDCFPCFDMARCOCD3DPSMB8
Genes (13): BTK, CD36, CD3D, CFD, CFP, CLEC7A, FCER1G, ITGB2, LILRB4, MARCO, PSMB8, PSMB9, PYCARD
